Paper: PMC11566632
Gene lists read by software from the paper's tables and supplementary files (Rummagene). Names were converted to human gene symbols, whatever the organism studied; row order is not kept.

Column: 13578_2024_1318_MOESM3_ESM.xlsx-Disease_predictions-Host_gene
Genes (85): RBM33, RERE, ERBIN, CCDC126, ZKSCAN1, STT3B, FBXW7, WDR41, SMC3, ZNF394, PAPSS1, RARS1, TUT4, LMTK2, ASAP1, PAFAH1B2, VAPB, AGTPBP1, KMT2C, CCDC66, EXOC6B, STX6, NFATC3, CDYL, XPO1, ZNF362, PLPBP, LMBR1, ZNF609, ZBTB44, RBM6, RAB3IP, BBS9, DNAJC6, FAM13B, MGAT5, HNRNPM, TMEFF1, LRCH1, HDGFL3, UIMC1, FNDC3B, CUX1, SRBD1, HIPK3, HTT, N4BP2L2, ZNF292, HIPK2, VAMP3, TPST1, ATXN10, GON4L, CCDC91, USP25, SCLT1, ASXL1, METTL3, CEP43, TNPO3, FUNDC1, NCOA2, ANKRD17, RHOBTB3, RSRC1, MORC3, ARHGAP12, DPYSL2, FOXK2, CAMSAP1, UBXN7, PTK2, TRPC1, MBOAT2, ZDBF2, ZDHHC21, COA1, SCMH1, MAPK8, MINDY3, ATXN2, FARSA, SETD3, TRIM33, MAN1A2

Column: 13578_2024_1318_MOESM3_ESM.xlsx-p-value_of_host_gene_in_SZDB-Host_gene
Genes (42): SRBD1, ZDHHC21, ZNF362, CUX1, VAMP3, BBS9, LMBR1, PTK2, MINDY3, TPST1, NCOA2, PLPBP, KMT2C, LRCH1, MORC3, ZNF394, STT3B, UIMC1, CCDC126, RBM6, LMTK2, ZNF292, ATXN2, CCDC91, TUT4, TMEFF1, CEP43, AGTPBP1, VAPB, HNRNPM, MBOAT2, PAPSS1, PAFAH1B2, TRIM33, COA1, MGAT5, ASXL1, GON4L, DPYSL2, RSRC1, ZBTB44, XPO1

Column: 13578_2024_1318_MOESM3_ESM.xlsx-The_information_of_circRNAs-Host_gene
Genes (8): XPO1, NCOA2, ZDHHC21, HNRNPM, ZBTB44, TUT4, ZNF292, LRCH1
